Paper: PMC12652749
Gene lists read by software from the paper's tables and supplementary files (Rummagene). Names were converted to human gene symbols, whatever the organism studied; row order is not kept.

Column: ijms-26-11185.nxml-Table_1-Factor
Genes (6): BDNF, GDNF, NGF, NRG4, NTF3, NTF4
